Paper: PMC5967868
Source: Rummagene, which extracts columns of genes from supplementary tables. Genes are given as human symbols even where the study used another organism, and not in the table's order.

Column: elife-35073-fig4-data1.xlsx-Sheet1-ChIP-seq_target
Caption: analyses, we pulled data from 25 ENCODE transcription factor ChIP-seq experiments in Mcf7 cells (**Figure 4—source data 1**)  Table of MCF7 ENCODE ChIP-seq data sets.Table of ENCODE ChIP-seq data sets from MCF7 cells used to calculated average transcription factor ChIP-seq meta-plot in Figure 4E
Genes (19): HDAC2, TCF7L2, TCF12, REST, GATA3, TAF1, ZNF217, FOSL2, TEAD4, CEBPB, MAX, CTCF, RAD21, JUND, ELF1, SRF, NR2F2, SIN3A, FOXM1
